Paper: PMC2810324 (part 1 of 3)
Source: Rummagene, which extracts columns of genes from supplementary tables. Genes are given as human symbols even where the study used another organism, and not in the table's order.

Column: pone.0008856.s003.xls-fN_mN-Gene_Symbol
Caption: different lists were compared for both conditions (details are provided in Tables S2 and **S3**)  (3.40 MB XLS)  Click here for additional data file
Genes (108): NRXN2, TEX2, TNPO2, SERPINA3, SLC35E3, STX8, CFL1, NOL11, ABCC10, PIPOX, ADGRL1, SNRPD1, GMEB2, RALGAPA1, FBXW7, RAMP1, RRP1B, KLHL22, KCNN3, DDX17, SCCPDH, AKAP8L, XPO1, NONO, TRMT5, GSK3B, GPLD1, TPD52L2, EPB41L1, RELN, MAPK6, SRRT, BRD4, CDS1, SEPTIN7, EIF1, ANKRD36B, DNAJC7, APBA2, CSNK1A1, HMGN2, RUFY3, GNA11, DDX11, DNM2, SEC14L5, TTYH1, DIDO1, CDC42BPA, SIRT5, ENOSF1, CRAT, HNRNPC, CX3CL1, MINK1, SH3YL1, MLF2, COBL, EIF2B2, GGPS1, DECR1, NCBP2, PPP6R2, ADGRD2, RND2, NDUFC1, DXO, TTC3, PALM, TNIP2, ITM2B, MLH3, HBS1L, ANK1, INPP5B, MMUT, RGL2, GSTT1, CELF2, KRT24, PTPRN2, S100A1, DVL2, FBXO42, VGLL4, ATF6B, PUM1, FOXO3, COL7A1, YTHDC1, ST13, FAM171A1, CNOT7, SLC11A2, CREM, SOX4, NBPF10, WSB1, FGF12, TSPAN31, TNS1, MAPT, ZER1, PPP2R5E, LARS2, RYR3, TRIM33, THUMPD1

Column: pone.0008856.s003.xls-allN_allPD_2-Gene_Symbol; pone.0008856.s002.xls-allN_allPD-Gene_Symbol
Caption: different lists were compared for both conditions (details are provided in Tables S2 and **S3**)  (3.40 MB XLS)  Click here for additional data file
Genes (1791): ZSCAN12, CRP, M6PR, MGST3, UBB, STXBP1, ERO1A, UQCRQ, GNG13, AVL9, COL11A2, EFS, VOPP1, ARNT, WDR82, NUP50, SLC45A2, OAS3, ATP5MG, CIRBP, PUF60, NCKAP1, TPSAB1, H4C9, TUBB3, TRAP1, ACTN2, VAV3, PLA2G7, EPHA5, GDF2, ADCY2, RBBP7, HLA-DRB1, CHD1L, SCN3B, PAK2, HNRNPD, PLLP, CDH4, SHOX, NLRP3, HSPH1, PTPRZ1, TSR1, MT3, UQCRB, SRSF9, CCNT1, GTPBP4, COX7A2L, PAFAH1B2, APOC1, ASTE1, DPYSL4, KIAA0513, BEX4, TLE5, COX7C, TAOK2, DOK1, DIRAS2, PAX8, ACOT13, CHRNE, RNF11, MDH2, UBE2E1, SERTAD2, SNPH, ASAP3, H2AZ2, FDFT1, PTPRN2, BTF3, MMP13, USP34, PGK2, FBXL18, WWC2, NDUFC1, ENO2, MAP4, TMED2, TNKS2, SF3B3, IGF2BP2, COMT, FAM153A, DAGLA, SEPTIN6, YIPF6, TBX10, U2AF2, RAB5A, GAP43, CMTR1, CLNS1A, DELE1, PRLR, PKNOX2, ITM2B, SLC25A14, PGM1, NANS, REEP4, BAAT, MRPL9, MAPK8, ATP6V1A, SNX2, CCL7, EIF5, XYLB, IGFBP5, RPS29, GUCY1A1, SNX3, RARA, KCNIP1, PTP4A1, PARP4, SQSTM1, SERF2, SLC28A2, ALKBH4, HERC2, ZFAND5, ANK2, TRIM44, IMMT, CD40LG, PFKFB3, MYO1C, ADAR, CD81, CLEC1B, ETF1, SCAMP1, CLSPN, GRWD1, PIK3C2G, CYB5A, BCL11A, EIF4A2, COX17, TESK2, RANGAP1, SPACA1, FYB1, CTTN, UBE4A, C6orf62, DNAH9, FNBP1, CPT2, KHDRBS1, CD44, NPTN, HK2, PRMT2IP, HIF3A, WWP2, MAGED1, MYO7B, LGI2, PPP1R7, CD38, ATP5PF, PHLDA1, NRBP1, CTBP1, RAD54L, LYST, SOS1, MTOR, NFIB, EVX1, DYNLL1, ATP2A3, BATF3, PTGS1, TBC1D9, TNFRSF10B, CCT2, ADAM22, ERH, ALDH6A1, AGAP1, SV2B, MFN2, ABLIM3, PLPPR2, LRRC40, PSAP, TUBB2B, AFF1, THY1, NARS1, ZSCAN18, DDX52, KRT38, NDUFB6, PDGFRB, MMP11, SLC35H1, ROCK1, TMPRSS4, BMP1, PRR15L, PNRC2, IVD, TAS2R1, KERA, CYP11B2, TSC22D2, PTPRF, FNTA, SMS, TUBA4A, R3HDM4, NELL2, DPEP1, BCR, NIF3L1, MORF4L2, TRPC1, TMSB10, LEPROTL1, RAB6B, CDKL5, PPP3CB, ALDH7A1, ATF2, TMPRSS15, CAMSAP2, POGZ, USP15, PRDX6, ENC1, PI4KB, SENP3, PNMA1, PRLH, BUB1B, CCDC92, SYT1, AOX1, MAP2K5, OSGIN1, RITA1, MYOG, KCNA1, ZSWIM1, TBXT, MAK, SLC27A5, NDUFAB1, KCTD2, CBR1, RPP14, RPS25, KCTD20, SCAMP2, BRD2, ITCH, PDIA3, FBXL6, NOLC1, GRHPR, APP, SAMD4A, ATP6V0A2, ATXN10, RFX3, HBA1, ZC3H4, RPL37A, IDI1, TMEM184B, NFRKB, PARK7, INA, PGK1, NDUFB11, KIR3DL1, NAP1L1, CNTNAP2, BCL2L1, VPS35, SCG2, C14orf132, RPL14, PLSCR2, DCSTAMP, ATG10, PHOX2B, RNF186, CPM, TACC1, GYG1, CCDC177, ACSL1, RPS27A, EMC6, EHD4, EDA, HCFC1, KCNA4, FHL1, PSMC5, ATP5MJ, AKAP11, LIF, SPDEF, ZDHHC14, VAPA, DHRS9, PLCE1, GPRASP1, CCT3, OGA, GRB2, RBM8A, NDUFV1, CASZ1, POLR2G, TPP2, KIF5B, PRICKLE4, SOX4, CLSTN1, SORL1, TFRC, SLC9A6, FABP7, TNPO2, PGRMC1, IQSEC1, HOXA10, NDRG2, RPL24, FUT2, CD48, PPP1R15A, HNRNPH1, ATF5, ADD1, IRF4, CDC42, MTCL2, SARAF, CTCF, MBD2, RPS7, OAT, AGFG2, CDK10, TASL, NDUFS5, SDHC, DDC, SPCS1, OVOL2, GGA1, PCDHGA9, TMEM87A, KIR3DL2, PNPLA2, DDIT4, CD248, SLIRP, NEURL1, HLA-E, GLTP, TIA1, AKIRIN1, SRSF3, CUTA, ANGPT1, CEP85, SFXN3, EGFL8, ATP5F1E, GK, PCLAF, HADHB, SLC43A1, CAP2, SC5D, RTEL1, ADCY9, BTK, HSPA1B, NIPSNAP1, PDE2A, SFTPB, IGHMBP2, SH2B2, PITRM1, FBXO9, ATP6V1E1, USP4, DYNC2LI1, RNF17, IL3RA, CPA2, USP10, DHX9, REEP5, MR1, CERK, PRRC2A, STARD7, NFASC, MTMR6, SFPQ, GDI1, SIRT5, STARD5, RGS12, PRRG4, ATR, CALU, ZBED2, MPRIP, TAGLN2, EIF1B, SRBD1, KIF5C, SUMO3, PPP3CA, LARS1, KLK5, PRKCA, SCHIP1, ATF4, EXOC1, GATA3, NOP53, RHOA, HNRNPA0, SKP1, CER1, HIGD1A, F11, MATN1, GART, AQP8, HOXC13, OTOR, NDUFB1, DST, RHOT1, MYO6, EXOSC7, RAD21, PBX2, CACNB2, RAB6A, CHST5, PINK1, RSRC2, SEMA3F, GPSM3, NRP2, POU1F1, RUNX2, DLG1, DAZAP2, CES2, HAPLN1, AKAP17A, AQP6, SRSF1, ZNF460, SH3BGRL, ANKRD46, TGOLN2, HUWE1, BHLHE40, BEST1, TNS4, TNFRSF25, MAST2, YWHAB, CFAP20, EOLA1, RPL5, MATN3, NSG1, PHKA2, CRY2, POLE2, VENTX, CYCS, TRMT112, MEPE, TCTN3, EIF4G3, BIRC5, STRAP, CEP170B, ZNF710, STRN3, PARP1, COMMD3, COLGALT1, ITK, TGIF2, PCDHGA10, ABCC5, SH2B1, ESPL1, FLVCR2, SEC14L4, ARF3, MXRA7, RIMS1, TNFRSF13B, MAP1LC3C, MOAP1, CCHCR1, ACTR3B, STAT5B, RLF, GLIPR1, TTF1, RETREG2, KCNK3, FAU, MCF2L, PITPNB, EIF2B4, LDAH, SFTPC, LRPPRC, HLA-G, HOMER3, SKIC8, SEMA4F, FSCN3, SRGAP3, TCEA2, NUCLEOLIN, OSGIN2, ATP8A1, RUNX3, RNF122, MED13L, RPL30, EEF2, SLC12A5, CANT1, MOB4, RPL6, RTL8A, CALCOCO2, EEF1E1, NEBL, TUBD1, STX12, ACAA1, RABAC1, TSPYL4, PLCB4, TCEAL4, TIMM17A, RBM5, AHR, VPS53, POGLUT1, ST13, MED12, GDF3, PECAM1, GPNMB, DDB1, CDC5L, NFATC1, PACSIN2, LAMTOR5, NDUFB8, LZTS1, AIPL1, FLOT1, ZNF532, PCDH11X, INPP1, APLP1, CTF1, ADARB1, NRXN3, IFNA14, LDB3, SHB, HOXD9, CNR2, RPS27, PTAFR, FABP4, DHX16, DEXI, LYPD3, TAOK1, CAPN5, GAPDH, RAB5IF, MARK3, ACLY, PAWR, LDHC, SNAP91, ISCU, EPS15, CALM1, CRCP, CARS1, LRIG2, DNAH2, YEATS2, SF3B2, SLC6A1, DNA2, ZFR, NDUFB5, COX6B1, CDH17, CACNG5, RNF114, FABP2, BASP1, GYPB, TAF5L, NDN, NDUFC2, IPPK, TBXA2R, LANCL1, HOXD11, NEFM, BCLAF1, SNX10, SLC1A4, SERPINI1, KDM2A, FOSL2, TSC22D1, BCAP31, H2BC13, EIF4E2, ATP2B2, HLA-F, KPNA2, KRT4, TUBB, SAE1, GTSE1, ANGPTL2, KLHL27, HSPD1, DNM1, CTSL, TMA7, UNC13A, DYNC1I1, SLC24A2, PHF3, GNAS, PICALM, APOBEC3C, ATP5MC3, SLC25A5, AHSA1, OLFM1, KCNA10, ADAMTS2, JAK3, TSPAN7, TAX1BP1, IKBKG, CCT8, GJC2, SUB1, FKBP10, EDC4, C1QTNF3, NHERF4, SLC50A1, RPLP1, RPS5, DNM3, CCNI, SLC35A1, SLCO2B1, DYM, SMARCA2, ABHD18, STOML1, TMEM258, DDAH1, CUX2, PPIA, EPB41L2, BEX1, FAXDC2, CCL16, LPAR2, TSHZ2, PSMA7, NUAK1, PAICS, CNTNAP1, ATP6V0A1, PTDSS1, SPCS2, DHPS, DAG1, NBL1, PKD2L2, CACNB4, MLLT11, GALR1, KRT9, GUCY1B1, MAP7D3, MTMR11, KLKB1, DRC4, RCN2, EPB41L1, PSMA6, ENTPD6, CLCF1, GPR137, RANBP3, AGRN, SNTB2, HTR2C, LDHB, MSX2, RPS21, RPS4X, ACTL8, EIF4G2, OR10H1, SYN1, DCTN1, SLIT1, TPT1, DDX24, CENPI, BCAS1, PDE4C, GREB1, GALNT10, RHOQ, BMP7, SAP30, AKAP12, YME1L1, DTNB, IDS, CEBPE, RAC1, SLC30A9, SOD1, SAP18, IFNA17, TSC1, MUC13, ALDH1L1, MED27, CAD, HDDC2, NFATC2IP, FPR2, SMARCA4, PEG3, IRF8, CCDC40, HRK, ZNF446, PSMB4, ARHGAP24, SLC25A23, YWHAZ, TMT1A, ARF6, ARHGEF12, SCUBE3, PITPNA, TMEM184C, SH2D3A, SIRPA, DDX17, DNAJC7, GNAI3, HNRNPDL, SERPINH1, GADD45G, RNF44, IL6ST, SNCA, SPTBN1, PDE4D, PRKACG, UBQLN4, HMGB2, PPP5C, NEFL, FCN2, TAS2R10, ZNF606, SPECC1L, IFNW1, WASF1, TRIM37, ARHGEF15, HINT1, FAM234B, SPIB, NCBP1, CCL13, E2F1, SRSF2, GDI2, GFPT1, GNL3L, UBE2K, HNRNPR, DDO, PFDN2, LMTK1, LSM1, WDR47, RAB1A, DDX11, TUBG2, LAMC3, DUS2, TLK1, SLC43A3, ZBTB22, MRM2, KIR2DL1, RCOR1, HOXC11, ICA1, NDFIP1, ATP6V1C1, OR1F1, ABLIM1, ZFYVE9, PSD3, GABARAPL2, VDR, PLAAT3, DDX25, LHB, ELF2, PAFAH1B1, DSTN, DDX31, PPP1R13L, TAAR2, LALBA, MTF1, FLNB, DLG4, STMN4, FXYD2, GON4L, CEP135, MYT1L, ARPC5L, PPFIBP2, PIWIL2, PCDHGC3, GRM7, ST3GAL4, WDR7, CACNB3, OBSL1, TGFB2, ARFGAP3, SMN1, ASAH1, UBAC1, SRSF5, GGCX, ARHGAP1, GRIN1, FAHD2A, GPM6A, ODC1, PAF1, GPLD1, ATP5IF1, RORB, GPR157, HPRT1, HSPA12A, HSP90AB1, MAB21L4, TRIP13, GATM, CSGALNACT2, RGSL1, PNPLA6, SLC6A5, MEA1, PSMB5, PNISR, ACTB, B3GAT1, COPS5, SH3BP5, BUB1, SEC61B, C19orf53, COXFA4, MYOM1, XPO1, RPL38, G6PC2, ZKSCAN4, LARP7, OLFML2B, BPHL, SRP9, KLK3, ST6GALNAC2, RETREG1, RAP1GAP, ARHGEF2, RPL23A, KBTBD11, LEPR, OGFR, CEACAM7, LRPAP1, TRAF6, SOX30, CEP250, BNIP3, TTC3, TLR2, TRIM32, POMZP3, MRPL15, AKAP5, FASLG, CCDC9, SLC29A3, ELOVL5, TERF2IP, COXFA4L2, ITGA6, MLLT10, ADORA1, UBC, AP5M1, ALOX15, UQCR10, MYL6B, ALDH2, ZNRF4, ABCC8, DAPK2, WASF3, RPL35A, CYP3A4, TGM4, GP1BA, SEH1L, APOL5, CKB, CAMKK2, IRF1, KCNJ5, NPHS1, SLC6A7, RAD17, IFNA21, SSTR2, HNF4A, PSIP1, CHRNB2, STRN, PPP2CA, SPHK2, KCNQ2, GRIN2A, RNF5, ZBTB18, CA1, TRMT61A, UBXN6, ZNF343, DNAJC6, ABCF3, TXNRD1, WDR1, RREB1, HLA-C, COL8A2, CTLA4, GPX7, EIF3E, RIMS3, SEPTIN9, SNRK, SIDT2, SERINC3, CEP97, NDUFS6, STAT2, RPS11, AP3B2, ZNF613, RGL1, HDAC6, KIR3DS1, BEX3, CCDC134, LSP1, LCK, NUP210, PRDX2, NR4A1, HTATSF1, RPL4, PLIN3, RANBP9, CTSZ, HNRNPK, AMD1, SUGP2, KARS1, HFE, RAD51C, DYNLRB1, PSMC2, IL36A, PON2, OPTN, SMOX, NDUFA1, HYPK, RFX5, CMA1, AGTR2, SPN, NDUFA6, CTBP2, CYTH1, WNT10B, SRI, GAB1, GNB1, LIN28A, ZFAND6, TIAL1, SNX4, CCNJL, ACOXL, ST3GAL1, SLC6A2, NFYA, ATG4A, CCKAR, MACO1, ACTR3, DKK3, PCMT1, DRD2, RYK, CA6, CEBPB, POLM, GLRX3, GRIN2B, FEZ1, KRAS, P4HTM, HNRNPF, CEACAM1, ATP5PD, COX5B, ABR, IDE, APAF1, COX6C, SEPTIN7, WIZ, CXCL1, ATP1B1, AP4S1, PAPPA2, CD177, MYCBP, PSG4, FYN, ESR2, PSME3, RPS6, TUBA1B, NDUFB2, ATXN1, THSD4, LGR5, MLXIPL, DCTN2, PAX4, ELAVL3, NDUFA3, KRT2, RASGRF1, CAP1, NPY5R, EIF4A1, HGD, PPP1CB, DYNC1LI2, NISCH, HLA-DQA1, TMEM14A, ADCYAP1R1, DBP, MARCHF5, CETN2, ATP5PB, PDCD6, SNRPD1, RABGAP1, INO80B, ICAM1, HECA, FTH1, RIC8A, KRT83, SRCAP, NOS1, TRIO, FH, UPK1B, VAV2, ADAM30, ITGA5, GULP1, DDX28, PPP2CB, THOC7, CSTPP1, DLAT, HSPA8, SCG5, RPS13, DUX1, DNAJC8, SYNJ2, ADCY6, GET1, NBPF10, ARF4, KLHL1, VSNL1, GATD3, TACR1, SLC22A17, IRS2, MMP14, TRAM2, TP63, RPS20, CACNA1G, TRAPPC4, PMM2, PLK3, E2F4, IFNA16, MAP3K3, CARD14, CYRIA, RAP1GAP2, ZC3H7B, COA1, CNMD, NDE1, GLS, AIRIM, TRPV6, RAB27A, GP2, HMX1, DSC3, CAPRIN1, PSMB6, PPIL2, CD63, CIZ1, PECR, ADAM19, RETN, SNW1, EIF3L, MMRN2, RIOK3, SELENOF, ATIC, TSPAN3, RPS6KB1, RTL8C, ABTB2, MRPL3, IFI16, DHFR, UBE2I, CLTC, SYDE1, CREBZF, ARL6IP5, RRAGA, ARHGAP26, RASL12, DPYSL2, GABRB3, RNF185, UQCRH, OR2H1, CDK13, GSTA4, ITGAE, CEACAM5, SERPINA5, DEDD, DSC2, MCAM, PSG9, PEBP1, NFE2L1, SLC39A6, BCAP29, AVPR1A, SMARCA1, ERN2, H4C3, ETV4, TMPRSS11D, TUBA1A, POLR2C, RPL37, OIP5, RHBG, MTMR1, PLPPR4, MYO7A, TINAGL1, ATAD3A, STAT1, STMN2, BTBD3, TARDBP, RNASEL, KIF26B, SUPT6H, MC2R, PDLIM3, RBMS2, MTNAP1, CNN2, OR10H3, CFAP410, APOL2, PRDM5, LMAN1, UBL5, CMPK1, MYL6, EMC3, CD84, CLDND1, PLIN1, MAX, NIBAN1, MYCBP2, ABAT, KSR1, PTEN, TAF10, TFG, TTLL5, GLP1R, TMEM92, HTATIP2, ERC1, PSEN2, DNAJA1, GSTK1, DPH5, WNT3, ARSB, PIP4K2B, EID1, PGPEP1, AURKB, INPP5A, CCL4, APMAP, CPNE6, TUBA1C, FAM149B1, PRPS1, SLC1A6, ALDOA, SNRPD2, HEMK2, GUK1, MARCO, TCP1, NLRP2, CERS6, ALG3, APBA2, TRIM26, TRAK2, ZNF518A, SHISAL1, QPCTL, SLC34A1, RPL27, RBFOX2, SCIN, SERP1, PCSK6, KCNAB3, PDCD2, ATP2A2, BTBD7, SYNGR3, F10, RPS17, CTNNA1, SERPINE2, SNU13, CCDC71, GABPB2, CCNT2, GIMAP5, PTPN11, PEX19, RPL15, AP3D1, KRTAP5-8, GLI3, GPC1, EDF1, FTL, GRN, OLAH, BCL2, TAPBP, STC1, ARL2, GCLC, SRP14, ADORA3, LAMA3, TRAM1, COL1A1, SPIN2A, GPRASP3, UBA3, KCNJ15, SARDH, ZDHHC13, ZDHHC17, TUBB4B, RPL39, IL18, PRTN3, KLHL28, COX8A, CDC25C, KRT20, PIK3R2, ENOPH1, ZNF562, FGB, MBD5, LMO3, PUM1, ATP9A, INF2, TSPAN13, PI4KA, PPIB, PRSS16, DIAPH2, FEZ2, TNS1, COL4A3, IRF3, RPL3, COX4I1, ZNF81, PRNP, CIT, EIF1, TEK, ZMIZ1, MZT2A, KIF3C, CALCR, MRPL34, CPE, GORASP2, BOK, MACROH2A1, ESR1, MTAP, ETV1, CA7, CSPG5, PATZ1, UBE4B, NEMF, HACD1, ATP6V1D, RRM2, LAMA2, HERPUD1, PLAAT4, CEP350, EHMT2, CIB2, NOL3, NGLY1, ADD2, SPRY1, MATR3, NPHP1, ZZEF1, CD40, PCDHA9, CCL19, QDPR, EIF4B, HAND1, CCR1, ELOB, HNRNPC, EIF3D, DDX42, GNS, EIF4E, DSN1, CTSE, NF1, TRIM38, ALDH3B1, EIF2S1, PLAUR, MAGEH1, SGSM3, KIR2DL2, ACACB, NEDD8, BSN, HSP90AA1, AARS1, FGF23, ZFAND3, NPR2, EFNB3, RPS19, LDLR, HPCAL1, SDK2, GTF3A, DHRS2, RHAG, ENO1, KRT85, CCK, NPPA, TMBIM6, CTAG1B, AK5, SOBP, YWHAQ, KIAA1614, UROD, B2M, CHN1, NAP1L2, UQCRC2, SV2A, CARM1, NSF, KIDINS220, FKBP1B, PPAN, DSCC1, KMT5B, DMXL2, OR7C2, MRC2, DOP1B, PRKACB, RTL10, RTN4, ABCB8, RXRG, CCPG1, SNN, GUCA2B, ADAP2, SLC66A1, ECM1, SKIL, ARMCX6, BTBD1, RLN1, STK10, ICAM4, CELF1, IKZF1, EPB41L5, FKBP4, TIMM8B, LAD1, FOXC2, MZT2B, PEA15, SELPLG, ZNF408, CDKN2C, ART4, CYP19A1, ZFX, BCAN, DNAJB1, VPS13D, SLC7A11, ARL6IP1, LRRN2, SEC23B, L1CAM, ST3GAL5, PIGQ, UBFD1, CSNK2B, TAL1, RPL31, MLF2, TM2D3, FSCN1, PLXNB1, GNG7, MEGF6, CALM2, TUBB2A, GABBR2, CHKA, CACNG1, CD53, NGRN, SH3GL2, EFCAB14, MICU1, CBX6, ARVCF, PCDHGB5, RPL8, IFNA7, MAP4K2, CFDP1, ZBP1, AP2B1, PSMG2, SIRT3, RPL13A, NXF1, DLG3, EMP1, USP47, FMO2, ALCAM, GFRA2, TFPI, ATP6V0C, MIF, SDCBP, MAGED2, CDC16, RPS16, PFN2, LILRA2, GNAO1, CRK, SIM2, CYP3A43, SYT12, C1QTNF1, ADH1B, GP9, RUFY3, UBAP2L, ERO1B, SLC25A6, CSF3, SELENOW, TMEM47, TK2, JTB, SLC7A1, TNN, PSMD6, DBT, GHITM, KYNU, WDR76, SAR1A, TCEAL2, SIAH1, SNAP25, PTPRS, SNRPA1, TXNL4A, APBB2, TRADD, RSL1D1, H4C5, HTRA1, ATP2C1, CDK5RAP2, EPB41L3, RPL13, BAG1, USP33, CSRP2, GABRB1, TPGS2, SCAPER, GMFB, NPHP4, S100A14, NOCT, FBN2, KDELR3, ATP5F1C, PGRMC2, SMAD4, FGL1, HUS1, LDHA, NDUFS3, GPATCH4, PID1, MOBP, CLIC5, GLI1, FPGS, TP53AIP1, ZFYVE26, NSG2, PPM1F, PPP1R8, CAPZA2, PQBP1, CCIN, MBD1, ILF3, PPP1R3A, CLTA, NRIP2, COL3A1, AP2M1, MMP25, NASP, RPL32, LDLRAD4, HSPE1, ATF7IP2, CHRNA4, RUNX1, SPON1, PSMD4, NPR3, MUC1, CCT4, POLR2F, TIMM13, SCCPDH, PNLIPRP1, RPL7A, SLC8B1, UPF3B, CISH, KRIT1, SPDL1, ARPC2, UBA52, TCF7, DYRK1A, TOP2B, EWSR1, AMPD1, NDUFB3, AFDN, ROR1, CCDC15, MGAT4B, MTRF1L, ITGB3, UCHL1, PRRC2B, ATP5F1A, NDUFA5, EGR4, EIF3K, KCNJ6, TBC1D9B, UTP25, FAM162A, PIN4, CCNE2, CADPS, CHCHD2, CACYBP, TBCB, ENTPD1, ELAC2, VPS26A, GRB10, NUP188, LEF1, ELOVL2, B4GALT5, UCP2, KCMF1, CDC25A, POMT1, CALCOCO1, CYP1A1, EIF4H, MTCH1, TECPR2, COTL1, CCNF, PUS7L, ATP5ME, MYO5C, NACA, HBA2, LRP1B, SCRN1, ITPR3, LRCH4, ARPP19, SMC4, FGFR1, FAS, COX5A, ERBB4, GGTLC1, POLG2, PFKM, ITIH1, F11R, ALDH3B2, BAG6, ACSL3, MELK, FOLH1, ACTG1, R3HDM1, CHGA, CLCN6, SDC2, KCNAB1, HIPK3, ENTPD4, NPM1, HMGCS1, MCFD2, PPP1R1A, IGL, TCF25

Column: pone.0008856.s003.xls-mN_mPD-Gene_Symbol
Caption: different lists were compared for both conditions (details are provided in Tables S2 and **S3**)  (3.40 MB XLS)  Click here for additional data file
Genes (1643): CD40LG, MYL6B, CADPS, IVD, GORASP2, CYP2C9, VPS35, RCOR1, ATP6V0E1, ZFYVE9, CCT6B, HSPA1B, ERBB4, KHDRBS1, SPCS2, MAPRE3, DNAJB1, UTY, ELAVL3, TBXT, FBXO9, FAM193A, LRRN2, FOXL2, HAND1, AKAP12, SIGLEC8, NUDC, TTLL5, TGOLN2, TUBB4B, TGFB2, SLC16A8, ZFR, RANBP3, DRC4, TRMT61A, CUL5, LPGAT1, ZMAT4, ABLIM1, MRC2, PPP2R5D, EEF1AKMT3, KRT38, CD38, IPPK, TRIM32, RPS3A, VOPP1, NELL2, HTR2C, LSM2, TPP2, IFNA7, SLC45A2, TAAR2, HLA-F, CACNB4, MACO1, FOXC2, KCNAB3, GON4L, GGA1, RUNX1, SOBP, ASAP1, MKRN1, CACNA1E, PMM2, PRTN3, RASGRF1, ZNF507, MYCBP, GCLC, CD300A, HTATIP2, MAPK11, PCDH11X, SRBD1, KRT2, TMEM131, PLEC, GSN, GTPBP4, PSMB5, MAP1LC3C, OR10H3, TGFA, ZNF613, MYT1L, ALMS1, RABAC1, RBBP7, NFATC1, CD63, SAR1A, AURKB, CDC42EP2, MED12, NCR1, GPAA1, CAST, ATP1B1, REXO2, MMP14, DUX1, UNC13A, TRIP13, MOAP1, BEX3, DKK3, CEP85, WASF3, CCNT2, MPRIP, NDUFAB1, EEF2, LCOR, OLFML3, PGRMC2, ATP1A2, DPYSL2, CYBB, NUP58, ADORA3, SLC25A14, FSCN1, RPL23A, MLLT10, RPL30, BLVRB, NDUFC2, SCD5, MRPL3, TMA7, FAU, CLCA2, AJAP1, GFPT1, HERPUD1, RAB2A, BNIP3, SMAD4, RGSL1, STRN3, GABPB2, PLAAT4, RPS6, STX17, MYL6, GLI3, C21orf91, ALKBH4, AIRIM, MR1, BARX1, ITK, EIF1, TP63, PRDX1, TK2, RPS5, HCFC1, AKAP17A, BAG3, CAPN11, COL11A2, CNR2, HSPA8, GUCY1B1, ZNF343, NDUFA6, NDUFB3, CD177, HNRNPDL, CDC42, TINAGL1, CPM, PDGFRA, TCF7L2, RPL39, RPS21, HTATSF1, TERF1, DNMT3L, RPS25, TMPRSS15, COX7A2L, CD44, ZDHHC3, OAT, BCCIP, DICER1, KLC1, RAD54L, BBS1, TUBB, PHF3, HSPE1, POLDIP3, AIP, ACTL8, PSMD4, PRR15L, GPC4, KLKB1, RPL38, NFIB, JTB, CTAG1B, MYDGF, LRPPRC, UBE2I, PUM1, RPP14, CDC25C, ZFP64, MOBP, LRRC42, DHRS9, SNN, ELOB, CAMKK2, PLEKHJ1, PAK2, APMAP, ETV5, NDUFB6, CD53, CHRDL1, ANGPT1, TERF2IP, APOBEC3C, DHX16, PDE4C, ATP6V0A2, GMFB, DHX15, HDDC2, TCEAL2, ALDH4A1, RPL22, GPNMB, RPS7, PLAAT3, IL21R, PCBP2, MGAT4B, ZFX, TUBG2, HNRNPK, SIVA1, ZBP1, MMP25, YWHAE, WFDC8, PGAP3, MCM3AP, SLC35A1, MARCO, UBE2E1, PLXNB1, SLC1A3, DYNLL1, VDR, UBD, GABRB1, ENC1, R3HDM4, LCK, CHCHD2, ATP5MJ, ALDH2, HTRA1, SMOX, SERPINA5, GATD3, CACNB2, ANKRD2, UQCRH, HGF, CSE1L, CRY2, AP2B1, CALU, COX4I1, RER1, MTF1, PSG2, ADD1, CCDC9, FMO5, GLTP, ZFAND5, CNPY3, SLC12A4, ST3GAL1, CCT4, TOP3B, ABHD3, EPB41L1, SEPTIN6, IL6ST, MYO10, YWHAQ, ZNF606, RFX3, SH3GLB1, CALM2, CLTA, FAM234B, CIRBP, CDHR2, ZNF276, EHMT2, ADAP2, LRRK1, ELOVL5, C2, KCNG1, KDELR3, HUS1, RHOH, DLAT, ATP5PD, KCTD20, CYB561, CHST5, SERP1, SERPINI1, DDX50, LALBA, HYPK, PLCB4, PHOX2B, SNAP25, PRRG4, NOLC1, FGL1, KRAS, F11R, FCGR1A, GPR20, OPTN, FABP7, POU1F1, GUCA2B, DSN1, APOL5, MCL1, WNT10B, SNX10, RPS6KA4, RMND5A, PIWIL2, CTLA4, KCNA4, SYN2, SEC14L2, ENTPD1, ARL3, LRP1B, GATA3, PLPPR2, GABARAPL1, RGS12, TPRKB, WDR76, GALNT1, TOP2B, OSR2, MCF2L, NDUFA3, SLC6A1, EPS8L3, TLR2, BASP1, COX7C, KPNB1, SLC25A1, RGL2, NSMCE4A, PIGQ, KLHL4, TRAP1, MMRN2, ABR, PAICS, CDK5RAP2, DBT, DNAJB9, HPF1, TIMM44, CTSZ, HLA-DMB, DNAH2, CCDC93, COL8A2, ACOXL, CENPI, POGZ, TNPO2, EIF4E2, NDUFS3, NEDD8, METTL1, RXRB, BAZ2A, CTAGE1, GLS, TSHZ2, CNOT2, GLUL, MYB, CCK, TAOK2, ARHGAP4, PFDN5, GRSF1, LGI2, ADAMTS20, DSC3, SYNJ2, FYN, SH2B1, NUP210, PDCD2, EML3, PSMD6, SEC61B, SLC35H1, MTAP, TMEM254, NACA, PRLH, MMACHC, ZSWIM1, COX6C, NASP, PPP5C, VPS53, RARA, PGBD5, SPCS1, TRIO, WDR59, ZNF609, USP25, ETV4, TMED5, SSTR2, NDUFS6, CTDP1, PGK2, PSG9, PCDHA9, GUCY1A1, TRPC1, BCL7C, RPS17, CEP164, HOXA7, HK2, PDGFB, HFE, RAPGEF2, ATP2A3, HMGCS1, CHGB, HADHB, IDI1, TAF5L, GNB1, DSCC1, GPLD1, MMADHC, PPP3CA, HINT1, DYNC2LI1, MARK3, PBK, CPA2, STAT2, ATP6V1E1, ZMYND8, INO80B, SNRPA1, NGRN, PHLDA2, TBC1D9, APOC1, SLCO2B1, SRP9, CFAP20, RAB27A, ADCY9, ITIH1, RPL27, FUZ, POU4F1, GIT1, PRDM5, FTH1, TMBIM6, VDAC2, LDB3, GRIN1, HBA2, FNTA, FPR2, UBL5, CALCOCO2, SLC7A11, NCOA3, R3HDM1, EPB41L5, MMP11, BRME1, CALCOCO1, NDUFV1, METTL25B, TAS2R4, COA1, DLG4, AK5, TAS2R1, PRKACB, KLHL2, ESPL1, RPS23, AACS, RPS11, RNASEL, RCN2, DDO, UBAP2L, TAF10, CCDC85B, MYOG, DNAJA1, KLHL28, DYNLRB1, CLDN6, DSC2, ZNF226, CREBZF, CASP1, LYST, NKX3-1, RHOC, RECQL5, METTL8, TMSB10, EWSR1, GRN, SMARCA4, MSX2, SYNGR3, KCNA10, RPL15, NFYA, RBM8A, JOSD1, SAP30, SNW1, PSMC2, MTMR6, HEXA, RPL32, TM2D3, SKP2, ARVCF, DIO3, UQCR10, SLC25A5, ZNF154, CYP11B2, CYLC1, SGF29, SPTBN1, PPP1CB, ZKSCAN4, HERC4, SCN4A, GNAS, FPGS, SUPT7L, COL4A3, KIF3C, PTGIR, SCARB2, ZFP36L1, RAB38, AP3B1, DNA2, NDUFB8, DCLK2, IK, NFE2L1, FXYD5, CCT3, IFNW1, RPS27A, SNRK, PSAP, FGFR1, CSTF3, RPL17, LRBA, MTCH1, CKB, GFRA2, RHOA, CXCL1, MPPED1, MUC13, CARMIL1, ARF3, ARHGAP1, JUNB, RTL8C, CNNM3, TAS2R9, CCDC134, SPRY1, ITCH, FRMD8, CETN2, CACNA1C, SMU1, LILRA2, PBX3, ZBTB22, TAS2R10, DDB1, HSP90AB1, RNF114, DEDD, SHISAL1, ODC1, SLC34A1, NHERF4, RAB1A, TXN, BGN, UBE2N, SLC8B1, DBI, KCNJ13, TNN, BEST1, PDIA3, LAMC3, PPP3CB, ATIC, DHRS2, IL11, WDR13, DYNC1I1, LZTS1, PSME3, KRIT1, SENP3, HNRNPC, SCUBE3, DDX18, PSMB4, CACNB3, TSC22D2, ITM2B, SLC25A6, DDX28, H3-3B, FKBP10, HRK, ZBTB43, S100A14, PPIL2, ABCB8, RPL37A, DDX5, IGF2BP2, ATXN2L, TESK2, GK, SUB1, POLG2, M6PR, STMN4, RPS12, XPO1, COX5A, TCEAL4, MAGEH1, ENO2, BTN2A2, MAPK8, SMYD2, ABTB2, PGRMC1, PRMT2IP, CFP, CENPF, PNPLA2, RAP1GAP2, CDC5L, SNAI1, SLC6A2, TXNRD1, ALDH3B1, AGTR2, PI4KB, PSMC5, HAP1, GGTLC1, RPL5, GRWD1, BTBD7, HOXA10, BEX4, LIF, MAP4K1, NEFL, PNISR, CISH, SRSF3, BUD31, SPIDR, OSGIN2, MAN1B1, MBD2, BCL2L1, MBD5, ZSWIM8, RPS20, CCNF, ADAMTS7, ARHGAP26, CYP7B1, VCAN, ALG3, RYK, AARS1, NISCH, FBXL6, CTBP1, DPH5, IDS, CPNE6, TRPV6, OLAH, NDUFA5, HUNK, ARPP19, EPHA5, UQCRQ, PCDHGB5, LDHB, HSPD1, DNM1, MPPE1, IFNA21, SLC19A1, B3GAT1, SFN, RTL10, CNTNAP1, CDC42EP3, MPP3, BCL2, BRMS1, COXFA4, CTF1, FGFR3, COL7A1, PRNP, CARD10, ATG4A, STMN2, NPY5R, UGT1A4, ATP2B4, KIF5C, PLIN1, SRGAP3, AFDN, ADCY6, IRF4, KANK2, GDF2, GMEB2, BTN3A1, PLAUR, NIF3L1, NRP2, PLK4, PFDN2, ATP5MG, RNF17, LANCL1, RAB6B, WDR47, ATF5, HLA-C, EIF4E, PIGL, CCT2, POLM, PLP2, ACTR10, TCF3, PFKM, RLF, GAPDH, MYO7B, ADAM12, ACAP1, HIGD1A, PSG6, MARCHF5, BAG6, RPS19, ZFAND6, PMP22, TMED2, APOE, PAFAH1B2, LPAR2, PGK1, CREBL2, COX5B, BLK, ZNF562, ATP5MC3, FXYD2, GRIN2A, DUSP2, HPRT1, SIRT5, DNAAF5, RTEL1, TLE1, COMMD3, AASDHPPT, NOTCH4, MZT2A, PCLAF, RAC1, PCGF3, NRBP1, VAPA, GNAO1, RTN3, BIN3, ARHGEF10, GP9, LHB, PDLIM3, LRCH4, LTK, HPSE, DYRK1A, ABHD18, MRM2, ALDH1L1, TTC3, UBC, ROR1, IFI16, TSC22D1, KLK5, NOP53, CSNK1G3, NUP188, NAP1L2, DDX23, OR1F1, FOSL2, COL4A6, SEC23IP, WDR1, CTSB, ARL8B, CLDN9, GUK1, UPK1B, KCNJ3, FGF5, PPARD, HNF4A, PDCD1, CSF2RA, TBCB, CUTA, APOL2, EDC4, NYNRIN, RAD21, WASF1, ELOVL1, NUAK1, PDE2A, OSGIN1, KIDINS220, SLC9A6, CCHCR1, CSGALNACT2, HSPH1, CLIC5, NDUFB2, HEY1, EEF1A1, AQP1, TFRC, MICAL2, NSF, FNBP1, RPL12, DDX52, LIN28A, SPTAN1, PGPEP1, FGF23, UCHL1, CELF1, PAX8, ARPC5L, SAFB, HSPA4, MT3, CHN1, DRD2, OR7C2, GABRB3, TFCP2L1, IQSEC1, ITPR3, SKI, TGIF2, STC1, ATP6V1C1, TLX1, GP1BA, GLRX3, MYF5, CYCS, HBA1, COLGALT1, H4C9, SLC29A3, RPL36AL, CD248, TESK1, NSMAF, CEACAM4, TMEM92, AP5M1, CRP, SIRPA, PDX1, PSMA6, CLEC1B, IL17A, RABGGTB, WAS, ARHGAP25, ITPK1, ANK2, RITA1, CA1, PCDH1, INF2, OTOR, UCP2, RALGPS2, NPAT, OLFM1, SUMO3, PFKP, HOXC13, NECAB3, CD84, RNF122, FUT2, SREK1IP1, RAB5A, RPS6KB2, DYNC1LI2, CLCF1, TSPAN9, FEZ2, BCAP29, FYB1, COL1A1, ITGB3, EGR4, IGFBP5, SEC63, ELK3, MORF4L2, MAX, CAMK2N1, GART, SLC6A11, FILIP1L, ACTR3B, GM2A, GLIPR1, SMARCA2, GIMAP5, ADD2, ADORA1, BTBD8, MAP3K14, DDX25, PFKFB3, ZBTB18, SELENOF, PINK1, GRIN2B, FLNA, BTNL2, TUBB2B, OLFML2B, EMC7, FLVCR2, CCT8, NIBAN1, ARL6IP1, JAK3, THBS3, PGM1, SNX4, MYEF2, CDK10, NR0B2, CD8B, CD40, DIRAS2, LYPD3, UBQLN4, RPS14, EIF5, PIGO, WWC2, DPYSL4, EIF1B, SORL1, GET1, GNAI3, S100P, TOLLIP, FCN2, TSC1, PRLR, KCTD17, PAGR1, BATF3, NDUFB1, METTL17, ZNF24, MMP2, ADCY1, MUS81, CIDEB, ARPC2, KRTAP5-8, EPB41L3, CREB3L1, ARFGEF2, HIP1, NDUFS5, ARSB, KLRC3, BMP1, ZMYM4, LDB1, RPL24, IDE, DEXI, CBL, ASAP3, NRIP2, EIF4A1, ALG12, ACSL3, FCGR2C, PEBP1, HNRNPA1, BRD2, STK4, HNRNPA3, GSTA4, SCAPER, CCL13, U2AF2, ETF1, NDE1, EIF3K, UQCRB, ATP5PF, PPP2CB, TRPA1, KCMF1, TGM4, FEN1, MELK, PBXIP1, MBTPS2, ATP2B1, MAP4K2, SLC12A5, NUCLEOLIN, PTEN, B4GALT4, AGRN, SLC9A5, KIAA1614, ASH1L, ZNF34, CHRNA4, TONSL, RPL3, EIF4H, CD74, EPB41L2, PCDH8, PFN2, NNMT, UBFD1, CYB5A, SYT1, EHD4, PRX, TPSAB1, TIA1, UBE2E3, HLA-DRB1, CYTIP, BCL10, USP33, CAMK2B, PCMT1, ATF7IP2, CRHR1, IRF5, AP3B2, PDGFRB, AGFG2, BDKRB2, IRF3, USP10, E2F1, TFCP2, NMT2, EFS, GJC2, RPS4X, SQLE, NFASC, SERINC3, GABBR2, CCKAR, ACLY, EPHA7, MAP3K3, CSAD, TCF25, SLIRP, TBXA2R, PARD3, GYPB, SLC28A1, SQSTM1, BUB1B, SUPT6H, ZSCAN18, TIMM8B, METTL18, GATM, SCAMP1, TSPAN13, HS3ST2, NFKBIB, CCNJL, TARDBP, TUBA1A, GHITM, RPLP1, ATF6B, RANBP9, TSPYL4, PUF60, TPT1, ENOPH1, PARP4, SLC6A5, EXOC1, CCNE2, TEK, PHEX, RHBG, CASZ1, PSD3, RPS16, NPR3, MPZ, TUBA4A, IGHMBP2, EIF3J, PPFIBP2, AP2A2, NKX2-5, PRSS16, EFNB3, GRM7, NFRKB, MAPK8IP1, LDHC, KRT9, TMEM51, SUGP2, IMPA1, BCL11A, KSR1, TMEM50A, CTCF, SH3GL2, ZNF93, CFDP1, SIAH1, PTP4A2, GADD45G, PAM, TNFRSF10B, LEPR, COX8A, TPPP, COX17, DDX31, SAP18, PARK7, HSPA12A, ACSL1, KNTC1, SMARCA1, NEMF, KMT5B, ST3GAL5, SULT1B1, BEX1, ATF4, ZNF81, PIK3R2, PECR, SIGLEC1, MSRA, TIAL1, CARD14, ESR2, PCYT1B, OGFR, TBC1D9B, CCNT1, SMARCD2, CACNG1, CCDC71, E2F4, SNTB2, SLC30A5, NLRP3, HOXC11, ALCAM, TNFRSF25, PHF20, DEK, APOL1, KLHL1, NRG1, SNCA, TXNL4B, IL12RB1, PTN, BTBD3, ZNF710, DPEP1, DLG3, TRAF6, CDHR5, ARF4, PADI3, ZNRF4, HOXC5, CDH17, SEMA3F, MACROH2A1, FZD1, SLC6A7, PCDHGA10, EPS15L1, SRCAP, KIF26B, H2BC13, CEP250, CCR1, MAP7D3, FBP1, SNX3, PPIB, ARHGEF2, FRMD4B, CYP4B1, HBB, KARS1, CHGA, ZNF197, H4C5, ACTB, LSM14A, KIF5B, HNRNPD, PLAAT2, TSPAN31, NOS1, NAP1L1, PRDX6, LEF1, TAL1, HOXD9, SNAPC3, LMO3, LRRTM4, RTN4, STRAP, MAN1A1, LDLR, LAMTOR5, FABP2, RPL13A, ZMIZ1, ST3GAL4, STAT5B, PPP1R3A, TUBB2A, SERPINE2, EIF4A2, HIF3A, NF2, ICA1, IFNA14, RGP1, WNT8B, NSDHL, SH3BP5, RNF186, FEM1B, CDC25A, CEBPB, PTTG1IP, VHL, SLC1A4, HLA-DQA1, PITPNB, GPRASP3, SCN3B, RPL14, MRPL15, HNRNPR, ABAT, LLGL2, STRN, SLC6A4, ATP6V1A, RSRC2, CTSL, IGFBP7, KLHL27, SKIC8, ARHGEF15, PPIA, TRPM3, AFF1, NEURL1, SEC14L4, PHKA2, SPACA1, GNA11, SARAF, PIN4, RPL31, HNRNPF, NDUFA8, SLCO4A1, BTK, IFI35, CMA1, ARMCX6, EIF4G2, MTNAP1, FOLH1, EPHB4, PPM1A, FOXJ3, BTF3, MECP2, CEP350, FGB, RPL7, USP4, TRAM1, KMT2D, GABARAPL2, IRS2, NPR2, BUB1, PLSCR2, SRP14, RAD51C, HHAT, MORC3, SPIN2A, ZDHHC14, ERO1A, CAPZA2, RBPMS, RPL13, DELE1, PRPS1, SERPINF2, ATP9A, LMAN1, C14orf132, EIF2S1, HPN, ECI2, RPS29, PRRC2A, PTPRF, SLC26A1, SLC24A2, TNFSF10, SIX5, RGS17, TTC28, SPTLC2, EDF1, KCNMA1, TAGLN2, RPL37, GPR137, NFATC2IP, GRB10, USP15, FTL, SLC25A23, ELF2, EIF3L, CCNB1, PTK6, DCSTAMP, PRKCA, ETFB, GALR1, BAG1, KYNU, TUBB3, EMP1, USP48, CCIN, RPL6, SAMD4A, FAM162A, MATR3, ADGRD2, CLTC, ELOVL2, HSP90AA1, TGFBR1, BCAS1, HPCAL1, SHB, POLG, MTOR, KCNAB1, TRIB3, DDIT4, WNT16, ZNF264, RNASET2, PLK3, RPS13, SRSF1, THOC7, DHPS, RPL8, ATP2B2, ESR1, PARP1, GTSE1, POFUT2, ATP5IF1, NPPA, VAV3, TUBA1C, KCNJ5, FHL1, TMT1A, NR3C2, PGAP1, AQP3, ATP5F1C, MAN2A1, ARHGAP24, ATP2C1, KIR3DL2, ALOX15, BSN, EXOSC7, CACNG5, MRPS12, OAS3, SFTPC, ALPI, HEMK2, NCKAP1, LRPAP1, MXD4, ROCK1, ATP5F1A, MKS1, RPS6KA2, CYP3A43, TXNIP, DAG1, PIP4K2B, PECAM1, CEBPE, PICALM, RBFOX2, POLR1C, KRT4, SDHC, SRRM2, HIPK3, TMEM184C, DERL1, C1orf54, C6orf62, IFNA17, MC2R, DDX11, MMP16, RHOQ, SERPINB13, MED27, PACSIN2, TRIM38, TCTN3, POLR2F, TSPAN3, CD83, PNMA1, RPL7A, HADH, MAB21L4, NDN, LAMA2, DOK1, RXRG, PON2, ZNF79, SSNA1, MLXIPL, ATAD3A, ATP5PB, PLIN3, SDC2, SERBP1, PITPNA, OVOL2, ETV1, CAMSAP2, TM6SF1, TACC1, SERPINE1, GPM6A, DDX17, ACTG1, RPL4, RPS27, DNMT3B, POU6F1, LTB, SLC43A1, ZC3H7B, RPS10, FAIM2, SLC35E1, HDHD3, PCSK6, CALM1, TJAP1, HUWE1, PTGS1, MAGED1, BHLHE40, ZZEF1, RAP1GAP, TRMT112, SOD1, VPS13D, MTMR11, STK24, MAGIX, RBM4B, DNM3, CPE, EID1, HMGB2, SCRN1, APAF1, EOLA1, RPS2, SEMA3C, PLA2G7, DUS2, SPEN, MPI, YWHAZ, BAAT, PITRM1, CFTR, ALDH3B2, ISLR, GYG1, SLC27A5, AOX1, PAFAH1B1, RRM2, CTTN, SELPLG, TRAPPC9
